Gene lists read by software from the paper's tables and supplementary files (Rummagene). Names were converted to human gene symbols, whatever the organism studied; row order is not kept.

Genes (12): ACP1, ACP2, ACP3, ACP4, ACP5, ACP6, BLVRB, ENPP1, ENPP2, ENPP3, FLAD1, RFK
Column: mmc1.docx-5-Gene_names; mmc1.docx-6-Items

Paper: PMC12301914
